Paper: PMC5780041
Gene lists read by software from the paper's tables and supplementary files (Rummagene). Names were converted to human gene symbols, whatever the organism studied; row order is not kept.

Column: elife-31326-supp1.xlsx-Analysis-Unnamed_3
Caption: are previously known to be involved in Rab and lysosomal functions (Figure 6A, and **Supplementary file 1**)  Proteomic analysis of 2HA-RAB7A (T22N)-associated proteins during mitophagy.This files contains all raw and analyzed mass spectrometric data and analysis parameters. Proteomic analysis of 2HA-RAB7A (T22N)-associated proteins in TBC1D15/17 DKO HCT116 cells stably expressing mCherry-Parkin after 3 hr of valinomycin treatment using CompPASS. The tab labeled 'Analysis' contains information regarding cell lines used, experimental conditions, descriptions of all worksheets including raw data that contain the complete lists of all proteins identified, WDN-scores, Z-scores, and APSMs, and details of each subsequent analysis performed
Genes (14): ACSL5, ARL6IP5, ARL8B, ATP6V1A, MON1B, REEP6, RIMOC1, RMC1, SYNGR2, TOMM22, TOMM40, VDAC1, VDAC2, VDAC3

Column: elife-31326-supp1.xlsx-Combined_NWD_1_Z_5_APSM_2-SYMBOL; elife-31326-supp1.xlsx-Combined_NWD_1_Z_10_APSM_2-SYMBOL; elife-31326-supp1.xlsx-Combined_NWD_1_Z_10_in_1run-SYMBOL; elife-31326-supp1.xlsx-Combined_NWD_0_99-SYMBOL; elife-31326-supp1.xlsx-Combined-SYMBOL
Genes (734): A2M, A2ML1, ABCA12, ACLY, ACSL3, ACSL5, ACTB, ACTC1, ACTN1, ACTN4, ACTR1A, ACTR2, ACTR3, ADCY1, AGL, AGPAT5, AHCY, AHNAK, AHNAK2, AIMP1, AK2, AKAP12, ALB, ALDH3A2, ALDH9A1, ALDOA, ALYREF, ANXA1, ANXA2, ANXA4, ANXA5, ANXA7, ANXA8, AP2A1, AP2B1, APCS, APOA1, APOD, ARHGDIA, ARL6IP4, ARL6IP5, ARL8A, ARL8B, ARPC3, ASPH, ATL2, ATL3, ATP1A1, ATP2A2, ATP5F1A, ATP5F1B, ATP5F1C, ATP6V1A, ATP6V1B1, AZGP1, BAG2, BAG4, BCAP31, BRI3BP, BSG, C1QBP, C1orf35, C3, C4A, C4BPA, CA2, CAD, CALM3, CALML3, CALML5, CALR, CALU, CAMK2D, CANX, CAPG, CAPN1, CAPRIN1, CAPZA1, CAPZB, CASP14, CAT, CBR1, CBX1, CBX3, CCDC180, CCDC47, CCT2, CCT3, CCT4, CCT5, CCT6A, CCT7, CCT8, CCZ1, CDC42, CDC5L, CDSN, CFB, CFH, CFL1, CHCHD3, CHM, CISD2, CKAP4, CKB, CKMT1A, CLIC1, CLIP1, CLTC, CMPK1, COL4A1, COMMD3, COMT, COPA, COPB2, COPE, COX4I1, COX5A, COX7A2, COXFA4L3, CPA4, CPNE3, CPOX, CRABP2, CROCC, CSTA, CSTB, CTLA4, CTNNA1, CTNNB1, CTNNBIP1, CTSD, CTTN, CYB5B, CYB5R3, CYCS, CYP51A1, DARS1, DAZAP1, DBNL, DCD, DDOST, DDX1, DDX21, DDX3X, DDX41, DDX5, DHRS7, DHX15, DHX9, DLAT, DLST, DNAJA1, DNAJA2, DNAJB1, DNAJB11, DNAJB2, DNAJB6, DNAJC1, DNAJC10, DNAJC7, DPM1, DSC2, DSC3, DSG1, DSG3, DSP, DYNC1H1, DYNLL1, EEF1A1, EEF1B2, EEF1D, EEF1G, EEF2, EFHD2, EIF3A, EIF3C, EIF3D, EIF4A1, EIF4G1, EIF5A, EIF5B, ELOC, EMC2, EML4, ENO1, EPPK1, EPRS1, EPS8L1, ERH, ERLIN1, ERLIN2, ERP29, ESYT1, ESYT2, EVPL, EWSR1, EXOSC4, EZR, FABP5, FAF2, FAM3C, FASN, FAU, FBXL3, FGA, FGB, FGG, FKBP1A, FKBP3, FLG2, FLNA, FLNB, FN1, FN3KRP, FUS, G3BP1, GANAB, GAPDH, GBP2, GDI1, GDI2, GFUS, GGCT, GLG1, GLUL, GPI, GRSF1, GSDMA, GSN, GSTP1, H1-0, H1-4, H1-5, H2AC11, H2AC4, H2AX, H2BC11, H2BC12, H4C14, HAL, HBB, HIP1R, HK1, HLA-B, HLA-C, HMOX1, HMOX2, HNRNPA1, HNRNPA2B1, HNRNPA3, HNRNPAB, HNRNPC, HNRNPD, HNRNPDL, HNRNPF, HNRNPH1, HNRNPH2, HNRNPH3, HNRNPK, HNRNPL, HNRNPM, HNRNPR, HNRNPU, HNRNPUL1, HNRNPUL2, HP1BP3, HRG, HSD17B12, HSD17B4, HSP90AA1, HSP90AB1, HSP90B1, HSPA1B, HSPA1L, HSPA4, HSPA5, HSPA6, HSPA8, HSPA9, HSPB1, HSPD1, HSPE1, HSPH1, HYOU1, IDE, IGF2BP3, IGLL5, IL18, IL1RN, ILF2, ILF3, IMMT, IMPDH2, IQGAP1, IVL, JUP, KDSR, KHSRP, KIAA1217, KIF5B, KLK13, KPNB1, KPRP, KRT1, KRT10, KRT13, KRT14, KRT15, KRT16, KRT17, KRT18, KRT19, KRT2, KRT24, KRT5, KRT6A, KRT6B, KRT74, KRT78, KRT8, KRT80, KRT9, KRTDAP, LAD1, LAMP2, LARS1, LCN2, LDHA, LDHB, LGALS3, LGALS3BP, LGALS7B, LMNA, LMO7, LOC100507703, LPCAT1, LRPPRC, LRRC59, LTF, LUC7L2, LY6D, LYPD3, LYZ, MACF1, MACROH2A1, MAGEB2, MAGT1, MAP4, MARCKS, MARCKSL1, MBOAT7, MDH2, MEA1, MIF, MON1A, MON1B, MRPL49, MT2A, MTDH, MVP, MXRA7, MYH14, MYH9, MYL12B, MYL6, MYOF, NACA, NAIF1, NARS1, NAT10, NDUFB5, NEDD8, NFKB1, NKAP, NME1, NONO, NPC1, NPEPPS, NPM1, NUCLEOLIN, NUDT1, NUMA1, OAS3, OSBPL3, OSBPL8, P4HB, PABPC1, PAFAH1B3, PAICS, PCBD1, PCBP1, PCBP2, PCMT1, PDCD5, PDCD6, PDCD6IP, PDHA1, PDIA3, PDIA4, PDIA6, PEBP1, PEF1, PFDN6, PFN1, PFN2, PGAM1, PGK1, PGRMC1, PGRMC2, PHB1, PHB2, PHF20, PHGDH, PIP, PKM, PKP1, PKP3, PLA2G4E, PLBD2, PLEC, PLG, PLIN3, PLOD1, PLS3, PNP, POF1B, POR, PPA1, PPIA, PPIB, PPL, PPP2CB, PPP3R1, PRAF2, PRDX1, PRDX2, PRDX3, PRDX6, PRKCSH, PRKDC, PRKN, PRMT5, PSMA1, PSMB1, PSMD1, PSMD4, PSME1, PTPN1, PTPRS, PUF60, PWP1, QDPR, RAB10, RAB11A, RAB14, RAB1A, RAB21, RAB2A, RAB5B, RAB5C, RAB7A, RAB9B, RABAC1, RABGGTA, RAC1, RALA, RAN, RANBP1, RAP1GDS1, RBBP4, RBM14, RBM39, RCN1, RCN2, RDH11, REEP5, REEP6, RHOA, RIMOC1, RMC1, RNH1, RNMT, RP9, RPL10, RPL10A, RPL11, RPL12, RPL13, RPL13A, RPL14, RPL15, RPL17, RPL18, RPL18A, RPL19, RPL21, RPL23, RPL23A, RPL24, RPL26, RPL27, RPL27A, RPL29, RPL3, RPL30, RPL31, RPL32, RPL34, RPL35A, RPL36, RPL36A, RPL37A, RPL38, RPL4, RPL5, RPL6, RPL7, RPL7A, RPL8, RPL9, RPLP0, RPLP1, RPLP2, RPN1, RPN2, RPS10, RPS11, RPS12, RPS13, RPS14, RPS15, RPS15A, RPS16, RPS17, RPS18, RPS19, RPS2, RPS20, RPS23, RPS24, RPS25, RPS26, RPS27, RPS28, RPS3, RPS3A, RPS4X, RPS4Y1, RPS5, RPS6, RPS7, RPS8, RPS9, RPSA, RRBP1, RSL1D1, RTN4, RTRAF, RUVBL2, S100A11, S100A14, S100A7, S100A7A, S100A8, S100A9, SACK1H, SAXO5, SBSN, SCD, SCFD1, SDR9C7, SEC11A, SEC22B, SEC23A, SEC23B, SEC24C, SEC31A, SERBP1, SERPINA1, SERPINA3, SERPINB1, SERPINB13, SERPINB2, SERPINB3, SERPINB4, SERPINB5, SERPINC1, SF3B3, SF3B4, SFN, SFPQ, SH3BGRL3, SH3GL1, SHH, SHMT2, SKP1, SLC25A3, SLC25A5, SLC27A4, SLC3A2, SLIT2, SNRNP70, SNRPA, SNRPA1, SNRPB, SNRPC, SNRPD2, SNRPE, SOD1, SORD, SPAG9, SPG21, SPRR1A, SPRR1B, SPRR2D, SPRR2E, SPRR2G, SPTAN1, SPTBN1, SPTBN2, SPTLC1, SRP9, SRPRB, SRRM2, SRSF1, SRSF2, SRSF3, SSR4, ST13, STAT3, STIP1, STRAP, STT3B, STX18, STX7, SUB1, SULT2B1, SURF4, SYNGR2, TAF15, TAGLN2, TARDBP, TBL2, TCP1, TECR, TF, TFG, TFRC, TGM1, TGM3, TIA1, TIAL1, TIMM13, TIMM8A, TKT, TMED10, TMED9, TMEM109, TMEM123, TMEM205, TMEM33, TMEM40, TMPO, TNRC6B, TOM1, TOMM20, TOMM22, TOMM40, TOMM6, TOMM70, TOP1, TOR1AIP1, TPD52, TPD52L2, TPI1, TPM3, TPPP3, TRABD, TRAP1, TREX2, TRIM21, TRIM25, TRIM28, TRIM29, TTN, TTR, TUBA1A, TUBA1B, TUBA4A, TUBA4B, TUBB, TUBB2A, TUBB3, TUBB4B, TUFM, TUT4, TXN, TXNDC5, TYMP, U2AF2, UBA1, UBB, UGGT1, VAMP7, VAPA, VAPB, VAT1, VBP1, VCP, VDAC1, VDAC2, VDAC3, VIM, VPS26A, VPS35, VPS4B, WRN, XPNPEP3, XRCC5, XRCC6, YARS1, YBX1, YBX3, YIPF6, YWHAB, YWHAE, YWHAG, YWHAH, YWHAQ, YWHAZ, ZNF185, ZNF3, ZYX

Column: elife-31326-supp1.xlsx-Combined_NWD_1_Z_5_APSM_2-UNT_NWD_1_Z_5_APSM_2_in_C5_run
Genes (14): ACSL5, ARL8B, ATP6V1A, CCZ1, ESYT1, KRT15, MON1A, RAB7A, REEP5, RIMOC1, RMC1, SPG21, TOMM22, VDAC2

Column: elife-31326-supp1.xlsx-Combined_NWD_1_Z_5_APSM_2-UNT_NWD_1_Z_5_APSM_2_in_C6_run; elife-31326-supp1.xlsx-Combined_NWD_1_Z_5_APSM_2-Val_NWD_1_Z_5_APSM_2_in_V6_run
Genes (19): ACSL5, ARL8B, BCAP31, CCZ1, ERLIN1, ERLIN2, ESYT1, MON1A, MON1B, RAB7A, REEP5, RIMOC1, RMC1, SPG21, TF, TOMM22, TOMM40, VDAC1, VDAC3

Column: elife-31326-supp1.xlsx-Combined_NWD_1_Z_5_APSM_2-Val_NWD_1_Z_5_APSM_2_in_V5_run
Genes (42): A2M, ACTN1, AHNAK, ANXA8, APOA1, ARL8B, C3, CFH, CTNNA1, ESYT1, EVPL, FGA, FGB, FGG, H2AX, H2BC11, IGLL5, IVL, KPRP, KRT15, LAD1, LTF, MARCKS, MON1A, PGRMC2, PLG, PPL, RAB7A, S100A14, S100A7A, SERPINB4, SPG21, SPRR1A, SPRR1B, SPRR2D, SPRR2E, SPRR2G, SPTBN2, TF, TREX2, TRIM29, TYMP

Column: elife-31326-supp1.xlsx-Combined_NWD_1_Z_10_APSM_2-UNT_NWD_1_Z_10_APSM_2_in_C5
Genes (13): ACSL5, ARL8B, ATP6V1A, CCZ1, ESYT1, KRT15, MON1A, RAB7A, REEP5, RIMOC1, RMC1, SPG21, TOMM22

Column: elife-31326-supp1.xlsx-Combined_NWD_1_Z_10_APSM_2-UNT_NWD_1_Z_10_APSM_2_in_C6_run
Genes (18): ACSL5, ARL8B, BCAP31, CCZ1, ERLIN1, ERLIN2, ESYT1, MON1A, RAB7A, REEP5, RIMOC1, RMC1, SPG21, TF, TOMM22, TOMM40, VDAC1, VDAC3

Column: elife-31326-supp1.xlsx-Combined_NWD_1_Z_10_APSM_2-Val_NWD_1_Z_10_APSM_2_in_V5_run
Genes (41): A2M, ACTN1, AHNAK, ANXA8, APOA1, ARL8B, C3, CFH, CTNNA1, ESYT1, EVPL, FGA, FGB, FGG, H2AX, IGLL5, IVL, KPRP, KRT15, LAD1, LTF, MARCKS, MON1A, PGRMC2, PLG, PPL, RAB7A, S100A14, S100A7A, SERPINB4, SPG21, SPRR1A, SPRR1B, SPRR2D, SPRR2E, SPRR2G, SPTBN2, TF, TREX2, TRIM29, TYMP

Column: elife-31326-supp1.xlsx-Combined_NWD_1_Z_10_APSM_2-Val_NWD_1_Z_10_APSM_2_in_V6_run
Genes (12): ACSL5, ARL6IP5, BCAP31, CCZ1, ESYT1, MON1A, RAB7A, RIMOC1, SPG21, SYNGR2, TOMM22, VDAC1

Column: elife-31326-supp1.xlsx-Combined_NWD_1_Z_10_in_1run-UNT_NWD_1_Z_10_in_C5_run
Genes (18): ACSL5, ARL6IP5, ARL8B, ATP6V1A, CCZ1, ESYT1, KRT15, MON1A, RAB7A, RABAC1, REEP5, RIMOC1, RMC1, SPG21, SYNGR2, TOMM22, TOMM40, TPD52

Column: elife-31326-supp1.xlsx-Combined_NWD_1_Z_10_in_1run-UNT_NWD_1_Z_10_in_C6_run
Genes (24): ACSL5, AKAP12, ARL6IP5, ARL8B, BCAP31, BRI3BP, CCZ1, ERLIN1, ERLIN2, ESYT1, FAM3C, MON1A, RAB7A, REEP5, REEP6, RIMOC1, RMC1, SPG21, TF, TOMM22, TOMM40, TOMM6, VDAC1, VDAC3

Column: elife-31326-supp1.xlsx-Combined_NWD_1_Z_10_in_1run-Val_NWD_1_Z_10_in_V5_run
Genes (53): A2M, ACTN1, AHNAK, ANXA8, APOA1, ARL8B, ATL3, C3, CFH, CLIP1, CROCC, CTNNA1, EPS8L1, ESYT1, EVPL, FGA, FGB, FGG, H1-5, H2AX, HBB, HMOX1, IGLL5, IVL, KPRP, KRT15, LAD1, LTF, MARCKS, MON1A, MT2A, PGRMC2, PLG, PPL, PSME1, RAB10, RAB7A, REEP5, S100A14, S100A7A, SERPINB4, SH3BGRL3, SPG21, SPRR1A, SPRR1B, SPRR2D, SPRR2E, SPRR2G, SPTBN2, TF, TREX2, TRIM29, TYMP

Column: elife-31326-supp1.xlsx-Combined_NWD_1_Z_10_in_1run-Val_NWD_1_Z_10_in_V6_run
Genes (16): ACSL5, ARL6IP5, ATL2, BCAP31, CCZ1, ESYT1, MON1A, PLIN3, RAB7A, REEP5, REEP6, RIMOC1, SPG21, SYNGR2, TOMM22, VDAC1

Column: elife-31326-supp1.xlsx-Combined_NWD_0_99-UNT_NWD_0_99
Genes (16): ACSL5, ARL6IP5, ARL8B, CCZ1, ESYT1, GDI1, GDI2, MON1A, MON1B, RAB7A, REEP5, RIMOC1, RMC1, SPG21, TOMM22, TOMM40

Column: elife-31326-supp1.xlsx-Combined_NWD_0_99-Val_NWD_0_99
Genes (7): ESYT1, GDI1, GDI2, MON1A, RAB7A, REEP5, SPG21

Column: elife-31326-supp1.xlsx-RAB7A_C5_1_ALL_ANALYZED_txt-SYMBOL
Genes (322): ACLY, ACSL3, ACSL5, ACTB, AGL, AHCY, AK2, ANXA2, APEX1, ARL6IP5, ARL8A, ARL8B, ATL3, ATP1A1, ATP5F1A, ATP5F1B, ATP6V1A, BAG2, BAG4, BCAP31, BRI3BP, C1QBP, CAD, CAMK2D, CANX, CAPRIN1, CAPZB, CBX3, CCDC180, CCT2, CCT3, CCT4, CCT6A, CCT7, CCT8, CCZ1, CFL1, CHM, CKB, CLTC, COL4A1, COMT, CROCC, CYB5B, CYB5R3, DAZAP1, DCD, DDOST, DDX21, DDX5, DHRS7, DHX9, DNAJB11, DNAJB2, DNAJC10, DNAJC7, DYNC1H1, EEF1A1, EEF1B2, EEF1D, EEF1G, EEF2, ENO1, ERLIN1, ERLIN2, ERP29, ESYT1, EWSR1, EZR, FASN, FAU, FLG2, FLNA, FLNB, FN3KRP, FUS, GAPDH, GDI1, GDI2, GRSF1, GSTP1, H1-0, H1-4, H2AC4, H2BC12, H4C14, HK1, HMOX2, HNRNPA1, HNRNPA2B1, HNRNPAB, HNRNPD, HNRNPDL, HNRNPH1, HNRNPH3, HNRNPK, HNRNPR, HNRNPU, HNRNPUL1, HP1BP3, HSP90AA1, HSP90AB1, HSPA1B, HSPA5, HSPA6, HSPA8, HSPA9, HSPB1, HSPD1, HSPE1, HSPH1, ILF3, IMMT, IMPDH2, JUP, KHSRP, KIAA1217, KRT1, KRT10, KRT14, KRT15, KRT16, KRT18, KRT19, KRT2, KRT5, KRT6A, KRT6B, KRT8, KRT9, LDHA, LGALS3BP, LMNA, LOC100507703, LUC7L2, MAGEB2, MDH2, MEA1, MIF, MON1A, MON1B, MRPL49, MYH9, MYL12B, NME1, NPC1, NPEPPS, NPM1, NUCLEOLIN, P4HB, PABPC1, PAICS, PCBD1, PCBP2, PCMT1, PDCD5, PDCD6, PDHA1, PDIA3, PDIA4, PGRMC1, PHB1, PIP, PKM, PLBD2, PPIA, PPIB, PPP2CB, PPP3R1, PRDX1, PRKCSH, PSMB1, PSMD4, PWP1, RAB11A, RAB1A, RAB2A, RAB5C, RAB7A, RAB9B, RABAC1, RABGGTA, RAC1, RANBP1, RBM14, RCN2, RDH11, REEP5, REEP6, RIMOC1, RMC1, RNMT, RP9, RPL10, RPL10A, RPL11, RPL12, RPL13, RPL13A, RPL14, RPL15, RPL17, RPL18, RPL19, RPL21, RPL23, RPL23A, RPL24, RPL26, RPL27, RPL27A, RPL29, RPL3, RPL30, RPL31, RPL32, RPL34, RPL35A, RPL36, RPL37A, RPL4, RPL5, RPL6, RPL7, RPL7A, RPL8, RPL9, RPLP0, RPLP1, RPLP2, RPN1, RPS10, RPS12, RPS13, RPS14, RPS18, RPS2, RPS20, RPS23, RPS24, RPS25, RPS26, RPS27, RPS28, RPS3, RPS3A, RPS4X, RPS5, RPS6, RPS7, RPS8, RPS9, RPSA, RRBP1, RTN4, RTRAF, RUVBL2, S100A7, S100A8, SCD, SCFD1, SEC22B, SEC23B, SF3B4, SHH, SKP1, SNRNP70, SNRPA, SNRPB, SNRPD2, SNRPE, SPAG9, SPG21, SPTLC1, SRRM2, SRSF1, SRSF3, ST13, STIP1, STRAP, STT3B, SYNGR2, TBL2, TCP1, TF, TFG, TFRC, TIA1, TIMM8A, TMEM205, TMPO, TOMM20, TOMM22, TOMM40, TOP1, TPD52, TPD52L2, TRAP1, TRIM21, TRIM28, TTN, TUBA1B, TUBB, TUBB4B, TUFM, TUT4, TXN, U2AF2, UBB, VAPB, VCP, VDAC1, VDAC2, VDAC3, VPS35, WRN, XPNPEP3, YBX1, YWHAB, YWHAE, YWHAG, YWHAZ

Column: elife-31326-supp1.xlsx-RAB7A_C6_1_ALL_ANALYZED_txt-SYMBOL
Genes (331): ACAT1, ACSL3, ACSL5, ACTB, ACTR1A, AGL, AGPAT5, AHCY, AHNAK, AK2, AKAP12, ALB, ALDH3A2, ANXA1, ANXA2, AP2A1, ARL6IP5, ARL8A, ARL8B, ASPH, ATP5F1A, ATP5F1C, ATP6V1A, ATP6V1B1, BAG2, BAG4, BCAP31, BRI3BP, C1QBP, C1orf35, CAD, CANX, CASP14, CBX1, CCT2, CCT3, CCT4, CCT5, CCT7, CCT8, CCZ1, CDC5L, CFL1, CKB, CLTC, COPA, COPE, CSTA, CTTN, DARS1, DAZAP1, DCD, DDOST, DDX21, DDX41, DDX5, DHX9, DLAT, DLST, DNAJA1, DNAJA2, DNAJB11, DNAJB2, DPM1, EEF1A1, EEF1B2, EEF1D, EEF1G, EEF2, EIF3D, EIF4A1, EMC2, ENO1, EPRS1, ERLIN1, ERLIN2, ERP29, ESYT1, ESYT2, EWSR1, EXOSC4, EZR, FAF2, FAM3C, FASN, FAU, FBXL3, FLNA, FUS, GANAB, GAPDH, GDI1, GDI2, GLG1, H1-4, H2AC4, H2BC12, H4C14, HLA-C, HNRNPA1, HNRNPA2B1, HNRNPA3, HNRNPAB, HNRNPD, HNRNPDL, HNRNPH1, HNRNPH3, HNRNPK, HNRNPL, HNRNPM, HNRNPR, HNRNPU, HNRNPUL1, HSD17B12, HSP90AA1, HSP90AB1, HSP90B1, HSPA1B, HSPA4, HSPA5, HSPA6, HSPA8, HSPA9, HSPB1, HSPD1, IGF2BP3, ILF2, ILF3, IMPDH2, KDSR, KHSRP, KIAA1217, KPNB1, KRT1, KRT10, KRT14, KRT18, KRT19, KRT2, KRT24, KRT5, KRT6B, KRT8, KRT9, LAMP2, LDHA, LGALS3BP, LMNA, LRPPRC, LRRC59, MARCKSL1, MDH2, MON1A, MON1B, MTDH, MVP, MYH9, MYL6, NAT10, NKAP, NPC1, NPM1, NUCLEOLIN, OSBPL8, P4HB, PABPC1, PAFAH1B3, PAICS, PCBD1, PCBP2, PCMT1, PDCD6IP, PDHA1, PDIA3, PDIA4, PDIA6, PFN1, PFN2, PGRMC1, PGRMC2, PHB1, PHB2, PIP, PKM, PLBD2, PPA1, PPIA, PPIB, PRAF2, PRDX1, PRKDC, PRMT5, RAB5C, RAB7A, RABGGTA, RAC1, RAN, RBM14, RCN1, RCN2, REEP5, REEP6, RIMOC1, RMC1, RPL10, RPL10A, RPL11, RPL12, RPL13, RPL13A, RPL14, RPL15, RPL18, RPL18A, RPL19, RPL21, RPL23, RPL23A, RPL24, RPL26, RPL27, RPL27A, RPL29, RPL3, RPL30, RPL31, RPL32, RPL34, RPL36, RPL36A, RPL4, RPL5, RPL6, RPL7, RPL7A, RPL8, RPL9, RPLP0, RPLP1, RPLP2, RPN1, RPN2, RPS10, RPS11, RPS13, RPS14, RPS16, RPS17, RPS18, RPS2, RPS23, RPS24, RPS25, RPS26, RPS27, RPS28, RPS3, RPS3A, RPS4X, RPS5, RPS6, RPS8, RPS9, RPSA, RRBP1, RTN4, RTRAF, RUVBL2, S100A7, SCFD1, SEC22B, SEC23A, SEC24C, SF3B3, SHMT2, SLC3A2, SNRNP70, SNRPC, SNRPD2, SPG21, SPTBN1, SRRM2, SRSF3, SSR4, STIP1, STRAP, STX18, STX7, SYNGR2, TAF15, TBL2, TCP1, TF, TFG, TFRC, TIAL1, TMED9, TMEM33, TNRC6B, TOMM22, TOMM40, TOMM6, TOMM70, TPD52L2, TRABD, TRAP1, TRIM21, TTN, TUBA1A, TUBA1B, TUBA4B, TUBB, TUBB4B, TUFM, TXN, UBB, UGGT1, VAMP7, VAPB, VBP1, VCP, VDAC1, VDAC2, VDAC3, VPS26A, XRCC6, YBX1, YBX3, YWHAG, YWHAQ, YWHAZ

Column: elife-31326-supp1.xlsx-RAB7A_V5_1_ALL_ANALYZED_txt-SYMBOL
Genes (533): A2M, A2ML1, ABCA12, ACLY, ACSL3, ACSL5, ACTB, ACTC1, ACTN1, ACTN4, ACTR1A, ACTR2, ACTR3, ADCY1, AGL, AHCY, AHNAK, AHNAK2, AIMP1, AK2, ALB, ALDH3A2, ALDH9A1, ALDOA, ALYREF, ANXA1, ANXA2, ANXA4, ANXA5, ANXA7, ANXA8, APCS, APOA1, APOD, ARHGDIA, ARL6IP5, ARL8B, ARPC3, ATL3, ATP5F1A, ATP5F1B, ATP5F1C, AZGP1, BCAP31, BRI3BP, BSG, C1QBP, C3, C4A, C4BPA, CA2, CAD, CALM3, CALML3, CALML5, CALR, CAMK2D, CANX, CAPG, CAPN1, CAPZA1, CAPZB, CASP14, CAT, CBR1, CCT2, CCT3, CCT4, CCT5, CCT6A, CCT7, CCT8, CCZ1, CDC42, CDSN, CFB, CFH, CFL1, CHCHD3, CKAP4, CKB, CKMT1A, CLIC1, CLIP1, CLTC, CMPK1, COMT, COPA, COX4I1, COX5A, COX7A2, COXFA4L3, CPA4, CPNE3, CPOX, CRABP2, CROCC, CSTA, CSTB, CTLA4, CTNNA1, CTNNB1, CTNNBIP1, CTSD, CTTN, CYB5B, CYB5R3, CYCS, CYP51A1, DAZAP1, DBNL, DCD, DDOST, DDX3X, DDX5, DHX9, DLAT, DNAJB1, DNAJB11, DNAJB2, DNAJB6, DNAJC10, DSC2, DSC3, DSG1, DSG3, DSP, DYNC1H1, DYNLL1, EEF1A1, EEF1B2, EEF1D, EEF1G, EEF2, EFHD2, EIF3A, EIF3C, EIF4A1, EIF4G1, EIF5A, EIF5B, EML4, ENO1, EPPK1, EPS8L1, ERH, ERLIN1, ERLIN2, ERP29, ESYT1, EVPL, EWSR1, EZR, FABP5, FASN, FGA, FGB, FGG, FKBP3, FLG2, FLNA, FLNB, FN1, FUS, G3BP1, GANAB, GAPDH, GBP2, GDI1, GDI2, GFUS, GGCT, GLUL, GPI, GSDMA, GSN, GSTP1, H1-0, H1-4, H1-5, H2AC11, H2AX, H2BC11, H2BC12, H4C14, HAL, HBB, HIP1R, HLA-B, HMOX1, HMOX2, HNRNPA1, HNRNPA2B1, HNRNPA3, HNRNPAB, HNRNPC, HNRNPD, HNRNPF, HNRNPH1, HNRNPH2, HNRNPH3, HNRNPK, HNRNPL, HNRNPM, HNRNPR, HNRNPU, HNRNPUL1, HNRNPUL2, HRG, HSD17B12, HSD17B4, HSP90AA1, HSP90AB1, HSP90B1, HSPA1B, HSPA1L, HSPA4, HSPA5, HSPA6, HSPA8, HSPA9, HSPB1, HSPD1, HSPE1, HSPH1, HYOU1, IDE, IGLL5, IL18, IL1RN, ILF3, IMPDH2, IQGAP1, IVL, JUP, KHSRP, KIF5B, KLK13, KPRP, KRT1, KRT10, KRT14, KRT15, KRT16, KRT17, KRT18, KRT19, KRT2, KRT24, KRT5, KRT6A, KRT6B, KRT74, KRT78, KRT8, KRT80, KRT9, KRTDAP, LAD1, LARS1, LCN2, LDHA, LGALS3, LGALS3BP, LGALS7B, LMNA, LMO7, LRRC59, LTF, LUC7L2, LY6D, LYPD3, LYZ, MACF1, MACROH2A1, MAP4, MARCKS, MDH2, MEA1, MIF, MON1A, MON1B, MRPL49, MT2A, MVP, MYH14, MYH9, MYL12B, MYL6, NAIF1, NARS1, NDUFB5, NEDD8, NFKB1, NPEPPS, NPM1, NUCLEOLIN, NUMA1, OAS3, OSBPL8, P4HB, PABPC1, PCBP2, PCMT1, PDCD6, PDIA3, PDIA6, PEBP1, PEF1, PFDN6, PFN1, PGAM1, PGK1, PGRMC1, PGRMC2, PHB1, PHF20, PHGDH, PKM, PKP1, PKP3, PLA2G4E, PLEC, PLG, PLIN3, PLS3, PNP, POF1B, PPIA, PPIB, PPL, PRDX1, PRDX2, PRDX3, PRDX6, PRKCSH, PRKDC, PSMA1, PSMD1, PSME1, PTPRS, RAB10, RAB14, RAB1A, RAB21, RAB5B, RAB5C, RAB7A, RALA, RBBP4, RBM39, RCN1, RCN2, REEP5, REEP6, RHOA, RIMOC1, RMC1, RNH1, RPL10, RPL11, RPL12, RPL13, RPL14, RPL15, RPL18, RPL21, RPL23, RPL23A, RPL24, RPL27, RPL27A, RPL29, RPL3, RPL30, RPL36, RPL4, RPL5, RPL6, RPL7, RPL7A, RPL8, RPL9, RPLP0, RPLP1, RPLP2, RPN1, RPS10, RPS14, RPS15, RPS15A, RPS17, RPS18, RPS2, RPS23, RPS24, RPS25, RPS27, RPS28, RPS3, RPS3A, RPS4Y1, RPS5, RPS6, RPS8, RPS9, RPSA, RRBP1, RTN4, S100A11, S100A14, S100A7, S100A7A, S100A8, S100A9, SACK1H, SAXO5, SBSN, SDR9C7, SEC11A, SEC22B, SEC23A, SEC31A, SERBP1, SERPINA1, SERPINA3, SERPINB1, SERPINB13, SERPINB2, SERPINB3, SERPINB4, SERPINB5, SERPINC1, SFN, SH3BGRL3, SH3GL1, SKP1, SLC25A3, SLC25A5, SLC27A4, SLIT2, SNRNP70, SNRPA1, SNRPB, SNRPD2, SNRPE, SOD1, SORD, SPG21, SPRR1A, SPRR1B, SPRR2D, SPRR2E, SPRR2G, SPTAN1, SPTBN2, SPTLC1, SRP9, SRSF2, SRSF3, ST13, STAT3, STIP1, STT3B, SUB1, SULT2B1, SURF4, SYNGR2, TAGLN2, TARDBP, TCP1, TF, TFG, TGM1, TGM3, TIAL1, TIMM13, TKT, TMED10, TMEM109, TMEM123, TMEM33, TMEM40, TOM1, TOMM22, TOMM6, TOR1AIP1, TPD52, TPD52L2, TPI1, TPM3, TPPP3, TRAP1, TREX2, TRIM21, TRIM25, TRIM29, TTN, TTR, TUBA1A, TUBA4A, TUBA4B, TUBB2A, TUBB3, TUBB4B, TXN, TXNDC5, TYMP, U2AF2, UBA1, UBB, VAMP7, VAPA, VAT1, VCP, VDAC1, VDAC2, VDAC3, VIM, VPS26A, VPS4B, XRCC6, YARS1, YBX1, YBX3, YWHAB, YWHAE, YWHAG, YWHAQ, YWHAZ, ZNF185, ZNF3, ZYX

Column: elife-31326-supp1.xlsx-RAB7A_V6_1_ALL_ANALYZED_txt-SYMBOL
Genes (314): ACSL3, ACSL5, ACTB, AGL, AGPAT1, AHCY, AHNAK2, AIMP1, AK2, AKAP12, ALB, ALDH3A2, ALDOA, ALYREF, ANXA2, AP2B1, ARL6IP4, ARL6IP5, ARL8A, ARL8B, ATL2, ATL3, ATP2A2, ATP5F1A, ATP5F1B, ATP5F1C, BAG4, BCAP31, BRI3BP, C1QBP, CAD, CALU, CANX, CAPRIN1, CCDC180, CCDC47, CCT3, CCT7, CCT8, CCZ1, CFL1, CISD2, CLTC, COMMD3, COPA, COPB2, CSTB, CYB5R3, DAZAP1, DCD, DDOST, DDX1, DDX21, DDX3X, DDX5, DHX15, DHX9, DNAJB11, DNAJB2, DNAJC1, DNAJC10, EEF1A1, EEF1B2, EEF1D, EEF1G, EEF2, EIF4A1, ELOC, EMC2, ENO1, ERP29, ESYT1, ESYT2, EWSR1, EZR, FAU, FKBP1A, FLNA, FN3KRP, FUS, GANAB, GAPDH, GDI1, GDI2, GLG1, H1-0, H1-4, H2AC4, H2BC12, H4C14, HNRNPA1, HNRNPA2B1, HNRNPA3, HNRNPAB, HNRNPD, HNRNPDL, HNRNPH1, HNRNPH3, HNRNPK, HNRNPL, HNRNPU, HNRNPUL1, HP1BP3, HSD17B12, HSP90AA1, HSP90AB1, HSP90B1, HSPA1B, HSPA4, HSPA5, HSPA6, HSPA8, HSPA9, HSPB1, HSPD1, HSPH1, IGF2BP3, IMPDH2, KHSRP, KRT1, KRT10, KRT13, KRT14, KRT18, KRT19, KRT5, KRT6B, KRT8, KRT9, LDHB, LGALS3BP, LOC100507703, LPCAT1, LRRC59, LUC7L2, MAGEB2, MAGT1, MBOAT7, MEA1, MON1A, MON1B, MTDH, MXRA7, MYH9, MYOF, NACA, NFKB1, NME1, NONO, NPM1, NUCLEOLIN, NUDT1, OSBPL3, OSBPL8, P4HB, PABPC1, PCBD1, PCBP1, PCMT1, PDCD6, PDCD6IP, PDIA3, PDIA6, PFDN6, PFN1, PGRMC1, PHB1, PHB2, PKM, PLBD2, PLIN3, PLOD1, POR, PPIA, PPIB, PRDX1, PRDX3, PRKN, PTPN1, PUF60, QDPR, RAB10, RAB14, RAB1A, RAB7A, RABAC1, RAC1, RANBP1, RAP1GDS1, RBM14, RCN1, RCN2, RDH11, REEP5, REEP6, RIMOC1, RMC1, RPL10, RPL10A, RPL11, RPL12, RPL13, RPL14, RPL15, RPL18, RPL18A, RPL19, RPL21, RPL23, RPL23A, RPL24, RPL26, RPL27A, RPL29, RPL3, RPL30, RPL31, RPL34, RPL36, RPL38, RPL4, RPL5, RPL6, RPL7, RPL7A, RPL8, RPL9, RPLP0, RPLP1, RPLP2, RPN1, RPS10, RPS11, RPS13, RPS14, RPS18, RPS19, RPS2, RPS23, RPS25, RPS26, RPS27, RPS28, RPS3, RPS3A, RPS4X, RPS6, RPS8, RPS9, RPSA, RRBP1, RSL1D1, RTN4, SCFD1, SEC22B, SEC23A, SERBP1, SFPQ, SKP1, SNRNP70, SNRPA1, SNRPE, SPG21, SPTLC1, SRPRB, SRSF1, SRSF3, SSR4, ST13, STT3B, SUB1, SYNGR2, TAF15, TBL2, TCP1, TECR, TF, TFG, TFRC, TIA1, TIAL1, TMED10, TMEM109, TMEM33, TOMM22, TOMM40, TOMM6, TRAP1, TRIM21, TTN, TUBA1A, TUBA1B, TUBB, TUBB4B, TUFM, TUT4, TXN, U2AF2, UBB, VAMP7, VAPA, VCP, VDAC1, VDAC2, VDAC3, VPS26A, VPS35, XRCC5, YBX1, YIPF6, YWHAG, YWHAH, YWHAQ, YWHAZ
